Gene lists read by software from the paper's tables and supplementary files (Rummagene). Names were converted to human gene symbols, whatever the organism studied; row order is not kept.

Genes (1384): SERPINC1, ELMOD2, EXOG, ASPG, ERMARD, PARD3B, ACIN1, PABPC1, CYP4F3, RYR1, ACVR1B, MTF2, CDK13, PLEKHO2, TRIM2, ABCB4, TCERG1, KIF9, CSNK1G2, RIN3, ATP2B1, S100A9, LAS1L, THY1, ARSI, CD47, CCDC144A, ZCCHC2, BAG2, RNF213, HPSE2, MAGT1, HYDIN, ABHD6, MYO15A, ZNF558, PCDH8, CACNA1C, ENTREP3, HAPLN3, NDUFA5, ZIK1, SOBP, YY1AP1, LCOR, CCT7, LCAT, RABGGTA, TC2N, XIRP2, FAM156A, CNOT9, NDUFB4, MMS19, MTERF2, R3HDM2, CDK17, IPO4, ESS2, JKAMP, ATMIN, PDE4D, ZDHHC11B, FBXL7, WDR35, AHNAK2, PIWIL1, FGA, DDX3Y, SI, CCDC30, BRAT1, XIRP1, GDPD2, MC5R, AK1, NEK11, ATPSCKMT, ALAS1, LMF2, FAM170A, CRYBG1, SLC13A2, PEDS1, DHRS4L2, OGFR, NUP210L, RP1L1, C17orf58, HAUS5, OPA1, TSLIG2, PPCDC, DENND3, TRAPPC10, PRKCH, CUL3, DOK6, TNFRSF21, CELF6, CMTR1, FNDC8, CHD6, ZFPM2, B3GAT1, RNF6, SIPA1L1, NALF1, SLITRK6, CHRNG, PGLYRP4, EIF3A, FCHSD1, HMG20B, MTMR8, MUC2, PBRM1, PPP1R26, RSF1, DUS3L, DENND4B, AIFM1, CANX, HMCN2, SEC24A, SLC25A12, PPP2R1A, BRCA2, VWA8, ENAH, SPRR3, NBAS, CYYR1, KRT78, SGCE, VPS13A, UBR5, CEP152, CIITA, PLEKHA5, PPP2R3C, WDCP, RHOBTB1, DISP3, KCTD19, PRDX4, ACOT8, RPE, SRRM2, CLIP2, CIT, LGI2, ABLIM1, HSP90AA1, TSPAN14, TAGAP, C16orf89, GRM5, NPIPB12, ENPP2, VTN, CDK12, ZNF507, LOC400499, MAN2B1, ACTL6B, SLC35E1, PALB2, PRPF40B, COL5A3, SYNGR1, EVC, NCOR2, RASGRP2, CHAF1B, CSNK2A1, DENND4A, TNFAIP2, RBM34, PKIG, ZRANB3, DOCK10, SYTL4, APBB2, PLXNB1, E2F1, SLCO5A1, LEFTY2, ZC3H7A, PICALM, GMCL1, MEP1A, H3-3B, CCDC73, HCRTR1, GPR45, SULT1C2, WIF1, CENPE, MAP6, CD34, SMARCAL1, BLTP1, FAM91A1, PLEKHA1, DYNC1H1, SOCS7, TLN2, NOB1, AKR1A1, KCTD17, HACE1, PCDH7, LAMA2, DMC1, RPGRIP1, ITM2B, PRKAB2, GLIPR1, CDC7, CWC22, ADGRG7, COBL, MMP3, ALDH1A1, MPHOSPH10, ZNF99, SUCLG1, SHROOM3, LRRC2, KRT19, DCP1A, PLAA, GLYATL3, FAAH2, PTPRM, HADHA, RFX2, CCDC78, CATSPER1, CDK5RAP2, ZFP30, GHITM, MFN1, ZNF133, TEX35, KCNF1, ZFR2, N4BP2L1, LAMA3, PCDHA2, KLF7, STAC, ACLY, HDGFL2, BTBD8, NBEA, CARD10, DHRS7, UCHL1, ZZEF1, FZR1, DLD, CTSS, TMED7, ELOA2, HSPA1L, GGT5, RGR, TMEM26, HDAC5, CAMKK1, GAS1, SNX9, CEP170, WDR45B, MEGF11, MS4A2, HIBADH, KIF13A, IPO7, AGO4, NIPAL3, CLTCL1, EYA3, SWI5, PGD, PRRT1, EDARADD, CORO1B, GNA12, ZSWIM4, CDC42BPB, TRIM56, GPHN, NSMAF, MTG1, RWDD2A, MAP2, ANGPTL6, KIZ, PGAM2, UQCR10, MALRD1, TICAM1, ARL13B, ZNF345, PGAP4, TXK, SLC67A1, DYM, YOD1, ZMYND15, NUP133, MSH3, CRYAB, SH2B1, COL11A1, SLC27A2, IFITM2, INTS13, DDX39B, ENPP3, EML1, LMBR1L, PCDHB8, UBQLNL, MUC7, SPINT4, FAM114A2, ADGRL3, HELZ2, CLEC17A, COQ4, WDR91, PARD6G, HEATR1, ILDR1, FAF2, LMTK2, CACNG5, FUT4, VPS50, SUSD1, FCER2, FMNL3, COG1, MFAP4, RER1, HFM1, SSX2IP, SCN5A, SLAIN1, UTP6, PCDHGA5, DPYSL5, MSH2, TTBK1, KCTD14, RNF144B, PLCH2, KBTBD12, SLC17A6, RAP1GDS1, ULK2, MVP, ZNF324B, OR10P1, GEMIN2, RPRD2, PLXDC2, LGR4, NFASC, MAP4, TRIP4, STRIP1, NCOR1, TMCC2, METTL25, ANKH, FLG2, HYAL4, SPDL1, ZMPSTE24, S1PR4, SCN1A, GDAP1, ZNF532, BSG, HTRA3, RPL14, GCC2, ECHDC1, CD300LD, FTCD, TSGA13, PDE10A, DCAF5, NSMF, NRXN2, CXCR6, USP31, KIRREL3, PDE6B, FMN2, TAS2R8, CASP6, CRAMP1, ARAP3, POLR2A, PSORS1C1, THUMPD1, ERCC6L, ADAM17, CST3, KIAA1549, MINPP1, UROS, PLCL2, TEX22, USE1, CAPRIN2, PPARGC1A, ROM1, POFUT4, PXYLP1, CDH1, GRIP1, UPP1, PTPRF, MAN1B1, OR2C1, PTGR1, ZBED4, SYT7, SKOR1, PABPC3, HECTD4, SCAMP5, SCAI, SAP30BP, ATRNL1, MCF2L2, FHOD1, HAP1, OR8D4, CELSR1, ZSCAN16, CCDC183, DIPK1A, POGLUT3, TRIP11, PPP1R9A, QTMAN, TMEM106A, FAM9B, KPNA2, LIFR, CYP19A1, SCIMP, ZNF175, SPIRE2, PMPCB, ARHGAP22, OR5P3, SEMA4F, NFE2L2, TMED6, MAP3K7CL, WDR43, KIF14, SYCE1L, JUP, PRKDC, FAM221A, NEUROD4, MORN1, B3GALT5, DDR2, DLC1, ARHGAP39, OR5F1, PRR36, RORA, PRMT9, SRPK1, ATP13A5, NIBAN1, N4BP3, ZSCAN12, TDRKH, PKHD1, INSL5, NPR1, CACNG4, CIDEC, FTH1, CHST2, VENTX, MIS18BP1, EGF, PKD2L1, VDAC2, CHRNB1, GPR179, GLYCTK, MSL1, ZNF280A, DNAH14, ACTL6A, HAT1, PODNL1, MROH6, SCN3B, PZP, SLPI, CLEC11A, PEAK1, TECPR2, TM2D1, LHCGR, DNAH7, OSBPL6, SIRAL1, RPL7, UBR3, SLC36A2, CFAP65, NIPSNAP2, LHX4, ANXA11, TCP11L1, LYSMD4, FBRSL1, SLA, ATP11B, ITIH4, PCDHB4, SCNN1D, TBC1D23, TMEM252, GCFC2, CDH13, PCSK5, RASSF2, LRRC37B, PRCP, TKT, MED15, YIF1A, MFNG, KANK1, CEP131, BPIFB1, ZNF160, ITGB5, BACH1, SMARCB1, PLCG2, ZNF583, MAPK3, SLITRK5, ZNF860, SIPA1L3, HELQ, ARHGEF5, SDCBP2, CUL9, GSK3A, CCNJL, HMCN1, IFI30, NT5E, CLCA2, APC, TENM3, ARID1B, LMOD2, DSC2, HPS5, FSD1, DNHD1, MYEF2, DNMBP, IGDCC3, SLC22A10, APCS, SEPTIN6, SETDB2, BDP1, FIGLA, TENT2, NARS2, KIF4B, ARHGEF28, PRKD2, IHO1, GLUD1, ASB17, RDH12, ZNF415, CRTAP, EPHA3, VPS13D, TWNK, ATP1B1, FANCB, BRPF1, TTC8, ARHGEF4, SLC35G2, MDN1, ALG13, MTHFS, FERD3L, FAM117A, PKP1, CUX1, HSPB1, GRIN2B, CYB5R4, TAS2R40, TMEM87A, MYCL, STIM1, MCC, CPNE1, CNMD, TRIP12, SPAG17, CCDC68, ZNF329, BCORL1, CEP350, LMBRD2, TNFRSF6B, UNC13D, TRNT1, CROCC2, MROH2B, DCTN5, ZNF226, CACYBP, NDST1, TMEM108, SPATS2, RDH16, CACNA2D3, TTC16, SUSD2, BMP10, CNNM2, MACROH2A2, DDX11, SBF2, ORC4, LMOD3, COMT, ASPM, CDC14B, RPL9, RPS27A, NDFIP1, BANP, MRPS9, EGR1, ABCA12, MATN2, AFAP1, ARHGAP45, SKIC2, SOX3, KCNT1, KLHDC8A, NFKB2, SLC41A3, MPHOSPH9, ZC3H13, FOLR2, TM7SF3, TMC6, GIPR, PHRF1, NEB, FLNC, HSD3B2, ACACB, TRPC3, PTPRT, CLDN16, TCEA2, APPL1, DAPK2, COCH, CLSTN2, GRIN1, ATP9B, SPATA16, H1-5, PAF1, TNS3, SMN1, SLC66A2, PTX3, CXCR2, DCAF11, HMGCLL1, ABCC12, PPIP5K2, ACOX2, PCDHA5, DELE1, GFRA4, NACA, CCNDBP1, KCNN2, KIF23, KALRN, LCK, PHF20, CD163L1, R3HCC1L, TCP11, CNGA1, LURAP1L, VPS13C, MRGPRF, FAM13B, LRRC4, ELANE, CYP2C8, LOC102725191, IL36B, CDC25B, FASN, ME2, SAMD11, COL24A1, MBIP, EZR, GPR84, ADAMTS13, MR1, MYOM3, TASOR2, CFAP206, CUL1, PPY, MYH6, WDR59, NUCB2, ZFYVE28, EMC1, SART3, HUWE1, SMG9, SPRED1, SPEG, MIF, HEXB, FOCAD, SLC44A1, PKD1L3, ADGRB3, PIGQ, TNIP3, TYRO3, KMT5B, KRTAP19-5, ATP6V0A1, CCDC33, PHIP, OR6C68, SH2D3A, LATS2, PCSK6, CEACAM3, RIMBP2, PCNT, CC2D2B, ANO2, COL8A1, OPLAH, TCF7, ZNF521, TANC1, SLC4A11, NABP1, PRSS8, TNRC18, OR4F17, ITPR1, PLAT, CHI3L2, SYCP1, SECISBP2, TPH2, FANCM, RYR2, CCDC159, IGSF3, EHMT2, MDM2, G6PC3, ATP7A, TXNRD3, CACNA1I, DPP7, RDX, EXT2, EMILIN2, LOXHD1, DENND2B, ANKRD35, RALGAPA1, CD5, EBPL, LRRCC1, CCDC81, CCDC86, PMAIP1, OR13C8, RDH14, NUDT9, ZBED8L, LIAT1, OPRM1, CNN1, BOC, PDS5A, SCAP, SHISA4, SORBS2, UTP4, ZNF684, ZNF292, ALMS1, CFHR2, MAN2C1, ZNF85, PDGFC, INF2, CDX1, NDEL1, ZNF197, KMT2D, SGSM1, UNC45B, PRMT3, RINL, PIGR, IL18R1, ADAMTSL2, LMO7, ACSF2, SYDE2, DDX42, ZFYVE26, KBTBD7, SHC3, ANGPTL4, HOXD9, COL15A1, EMILIN1, NPSR1, CDH20, SIGLEC10, CEP112, IFNA5, CAPN9, OSBPL5, SSH1, CYP39A1, SPTBN4, INHBA, ATG16L2, FOXN2, DNAI7, ACTRT3, SYT2, DNAJC24, HNRNPH1, NCBP2, SLC25A48, APLP2, FAT4, THNSL2, PRPF8, AKT2, CHMP7, CEP162, KCNN3, GPAA1, KCNA3, NWD1, CROCC, RGS3, APBB1, TNXB, SCML2, TSPAN4, KRT28, OTUB2, ULK1, MED14, UBD, CFAP54, DCAF6, MT1E, PANK1, LCT, PLEKHG2, PA2G4, ENTREP1, PECAM1, MBNL3, ACSBG2, HDDC3, CRTAM, TRAPPC9, COMMD9, TNFAIP3, CNTN2, ST6GALNAC2, GPR156, SMARCD1, IVD, TMEM109, NPFFR2, SLC35D1, CNKSR2, MBNL1, TRIM27, SETD2, CSF3R, WIPF2, CHD5, OTULIN, OR6N2, MRPL1, ATP8B3, OSR2, CABYR, OR2T4, CCT4, MAML2, WNT10A, BCL9, COL7A1, KCNMB2, BOLA2B, WNT9A, INPP5K, CLCN1, ACP7, STRA6, ZFTRAF1, OR1J1, ABCA6, ARMC3, DOCK4, GAREM2, MRPS25, PAN3, WDR36, RBBP8NL, AR, KIR2DL4, LRP5, TJP2, CNNM1, SIAE, TNS2, TRDN, UBA2, BOLA2-SMG1P6, FGD4, DNAH11, GLDN, FCN2, PNPLA5, CDC37, MAGI2, TMEM200A, CYFIP1, TAF2, GPR6, BCOR, CD4, IRF2, DIP2C, LOXL1, MPP4, SPATA20, OR2F1, SEC14L1, ZFHX4, KCTD20, DOCK7, KRT3, ZNF236, MATR3, TMX2, CRAT, DMGDH, CDC6, HLA-G, SGK1, PCMTD2, MAPKBP1, RARB, MAOB, TTC3, XXYLT1, PVRIG, SRRM5, GYPA, GAS6, TRANK1, MYMX, KIR3DL1, BRMS1, PIEZO2, TMEM210, VPS52, WNK1, MLLT3, KLRD1, SLC22A5, PPM1K, TXLNB, MXRA5, CCDC14, ESCO1, GLIS3, POLR3C, HIPK2, LIX1, MSS51, SERPINI1, SALL2, PSMC3, EYS, MTF1, ASH2L, TMEM161B, NRG3, SLC25A23, CELF3, MPRIP, OR52E1, ZNF180, ECT2L, SCPEP1, SOD2, DIABLO, CARD11, EXOC3L2, TNS1, SERPINB1, H2AZ2, FLG, RFX7, NUMA1, MET, MYO19, IFIH1, MARK4, OR51B5, KRT33A, DSC1, ZNF407, SORL1, HMGXB3, ROBO2, ADORA1, SAA4, METTL17, HR, NR0B2, CCDC120, KCTD8, ADGRL1, TRPM6, UGGT2, ACTA1, WTAP, INPP5A, TULP4, UBN2, KRT31, DNAI1, DARS1, SIPA1, CYLD, MAPK8IP1, ABHD17B, ARHGAP29, OCLN, ACTB, ST6GALNAC6, POLR1G, RAC3, ANXA4, DLAT, IL6R, MYO1C, WDFY3, LDHD, SRGAP2, GDF5, HECTD2, SPARCL1, INO80C, ZNF805, TMLHE, LBR, SPATA31D1, TCEANC, GTPBP8, AFF2, ARHGAP33, DUSP11, EIF5B, HP, TTC39B, ARHGDIA, NBPF15, PHLPP1, GCM1, ULK4, TRIM25, DOP1A, TMPRSS7, WDR11, CLSTN1, DNAAF2, APOA4, TNFRSF17, CHRNA10, ANKRD50, ZBTB16, SYT10, H2AC12, LYSMD2, STOX2, CPNE8, PDE1A, WDR83OS, PTPN13, KRT85, PRKD3, AEBP2, NT5C2, AMIGO2, WAC, KRT74, ADAMTS20, GPER1, DERL3, FABP3, PPM1A, PARD3, TIMP2, KIDINS220, HTR3D, AEBP1, ARHGAP31, POLR2C, PGM2L1, GTF2IRD2, PHTF2, PHLDA2, TMEM9B, BICC1, ZMAT4, PLIN4, CCDC174, UBE2Q2, FBXL16, YIPF1, BECN1, LYG2, CATSPERD, TAOK2, C19orf53, LPCAT1, ADGRF4, TROAP, ACTBL2, MSN, PHF21A, MAT1A, PALLD, DHTKD1, PARP14, RAD9A, LZIC, SERPINA4, ITIH2, MACROD1, OR2L8, TAPBPL, RASGRF1, MAGI1, S100B, WDR20, DHX30, RUMY1, HNRNPA1, DYNC2I1, ATG2A, SYK, CLIP3, USHBP1, NT5C1B, AHI1, CCHCR1, AKR7A3, SLC15A3, PIK3R2, TRAFD1, GGH, ZNF66, LGR6, FANCA, GPR183, PKD1, LGR5, HLA-DPB1, DDB1, FGG, MEIS3, CLSTN3, MCOLN3, RHOA, NLGN2, CELSR2, RAPGEF5, TEX2, CREB3L3, TEPSIN, ANAPC2, TUBGCP5, THRB, NUP205, AKAP9, CHFR, PLEKHG1, LTK, RWDD4, GDI2, MACIR, ZMYND10, OR4B1, VARS2, GBP1, MYLK3, AUTS2, SPMAP2, AGBL3, DYSF, KIR3DL3, MORC3, TRIM3, ZNF74, ASZ1, ABL2, EFR3B, NIBAN2, ZSWIM5, ERAP2, ASXL3, MAP9, CXCL6, GC, FHL1, STRA8, ARHGAP20, TMEM132D, GNPDA2, EPRS1, TFG, NOP9, TSEN54, SERPINF2, ZDBF2, HK1, KRT76, OR1L8, CABIN1, ARRB2, PRSS16, APPL2, TACC2, TSPAN5, TDRD9, CA5A, SLC2A8, PADI1, PPP6R3, HRG, UBR4, GRM1, GBGT1, MISP, SLITRK2, GCKR, AQP7, SOAT1, ARHGEF17, SLMAP, CLIC2, SHFL, MGP, TASP1, OR13C4, GAB2, KDM6B, GOLGA6L2, AP3D1, TMEM269, NOTCH1, UVRAG, HAUS6, TTR, LRP1, TBC1D4, WEE1, NUDT16L1, GOLGA6L22, LGALS3, IGLON5, HSD3B7, EHBP1L1, MTMR1, OR10J4, STEAP4, IMMT, SPACA3, KRT84, RPA1, KLB, IMPG1, PDE9A, DLGAP2, RANGAP1, FER1L5, GAL3ST1, BRAP, SRPRA, ZEB2, UPF2, CHORDC1, GNS, NOTCH3, IZUMO2, NKIRAS2, BPIFA3, RHCE, NALCN, FSHR, CCDC88A, DCBLD1, MAP2K3, PREX2, SEC23B, PCID2, DHRS11, THBS3, SLC4A3, DGKH, CCDC150, SPAM1, KRT8, HAS1, DRP2, SLC5A4, LIPT1, MAP1A, TBCK, RAG1, SLC7A3, BRINP1
Column: sj-xlsx-1-gsj-10.1177_2192568220959038.xlsx-Sheet1-Unnamed_1
Caption: sj-xlsx-1-gsj-10.1177_2192568220959038 – Supplemental Material for Can Scoliotic Discs Be Controls for Molecular Studies in Intervertebral Disc Research? Insights From Proteomics  Click here for additional data file

Genes (1595): RSU1, TOM1L1, SCAF8, PRRC2B, SERPINC1, GON4L, GPR137C, NRN1, TMA16, AHNAK2, KIF3C, PIGZ, ZNF714, ZC3H10, CLCNKA, SCYL1, ASMT, DGKI, ABCC5, EFCAB5, CPSF6, MTUS1, NUP155, SUV39H2, ZNF396, SDHC, KRT83, MYLK2, LEMD3, ITIH4, TERF2IP, MMP3, CISH, GFM2, KRTAP2-2, DHRS4, ZNF66, SERINC4, DMD, OR5D13, WDR81, SPOCD1, APCDD1, FDXR, ARHGAP5, SEC14L5, HCFC1, DNAH12, TSPY8, FBXO22, RUNDC3A, POLD2, TRPV1, FNBP1L, CENPE, EVA1B, ATP8B3, TTC7B, TFB1M, TTC9C, TLN2, LMO7, LRRC9, TTLL3, MET, GRIN2C, ANXA4, RAP1B, CACNA1I, ASAH2, HOXB3, ANKRD17, CEL, GLI2, NPHP3, SYP, LRRC8A, FCSK, CTSS, ABCC12, CEP350, OR10G8, KAT2A, SERPINF2, ACTR3C, CDH4, LCN2, NR1D1, ZNF541, SLC25A44, UTP14A, SPHKAP, GALNT7, ZNF706, CPXM2, GREB1, RASSF9, GHITM, KIRREL1, TKFC, LRRCC1, USP32, MYO1E, VLDLR, GPR149, ERMAP, ASIC3, SLC2A1, DDHD2, MAP3K14, VPS53, MMP10, RHCG, MRC2, DNAH8, MPG, NDST1, MYBBP1A, COL9A3, DIAPH1, WDR11, TRAF3, COQ4, CEP131, PIH1D2, SNRNP200, ATP5MG, PKP3, CCIN, MKI67, NBEA, LAMA1, FAM13C, ACAD10, DERL1, OR51F2, PLEKHG5, ABCC8, MRPL23, LURAP1L, ATP10B, CLEC3B, PTGER1, CYP2A7, CACNB2, TNFRSF8, NELFA, DPYSL5, SYTL2, KIF21B, ACRBP, KCNJ13, CRH, KCNT2, TMX2, LMBRD2, FBXL18, LAMB4, KIF1B, LMTK3, SERPINB10, KRT6C, RBM10, MTHFD2L, PRPH, ITIH1, BCL2L10, EXOC3, CYP26A1, DDR1, APC2, ARRB1, GRIK3, SSH2, CRTAC1, SRPK1, PRSS48, SFN, BLTP1, KIAA1210, NFAT5, TANGO2, CPNE7, IGSF9B, GPR32, CLPP, FLNA, BMPR1A, CFL1, GJD4, RAN, PLXNC1, LRRC32, ANGPTL4, HGFAC, SLC6A9, DHFR2, EAPP, ALDH1L2, PTPRM, COG7, PECAM1, COL8A1, CDK5RAP2, LINGO1, ATP6AP2, MPZL3, SLC25A41, SURF1, NOP2, EEF1A1, IMMT, SYNM, CTNND1, SALL4, KRT12, MME, ARSL, PDE6A, SETX, NPR1, SF3A1, TRIM3, ADGRA3, IPMK, FANCI, SLIT1, ACLY, SLC38A7, GOLGA4, CFAP157, ARHGAP35, OTULIN, ALPK3, MAPK8IP2, TMEM61, SLX4, KRTCAP2, KIF5B, CLEC17A, GRIN1, RABL6, GTF2IRD2, WNK2, SUPT4H1, DNM3, ESAM, PHB2, STK40, NUS1, CCDC91, SYNDIG1L, RPS11, OR4F17, ABHD16A, CALN1, DENND1A, ADCY1, SLFN14, CCDC187, OR4D5, LRRC10, DCST2, PRAME, ZW10, OR1F1, GABRE, PTPN9, SLC13A3, USPL1, IER5L, OR5I1, ENTPD4, TMEM132D, ITPRIPL2, ZNF608, OR4A47, IPO4, ANAPC5, KRTAP5-9, UMAD1, DIP2B, KIF23, ELP1, OR5P3, DNAJB13, CPT1A, KRT32, PCSK1, PKIA, YTHDC2, SP140, WDR27, DNAJC6, SLPI, SERPINH1, MXRA5, CNR2, CYB5D2, MSRB2, RNF115, TRMT44, JAK2, NCF4, EVI5L, TBX20, GJA10, PTPRU, OR4S1, LAT2, CTSD, CPAMD8, OR4C11, PPP2R5B, CAPRIN2, TCF7, PKD1L3, SPTB, HLA-B, RWDD4, BRIP1, WDR7, ZNF280A, MAST3, CCNE1, FAM13B, MARCO, DSCAML1, SIGIRR, SLC25A17, TRPM8, RRAGC, HTT, THSD7A, PCNX4, SLC1A1, PGLS, DOCK11, KRT81, PRKAR1B, ZNF197, SPIN1, CARMIL1, ENPP4, PLD2, STARD9, ACOT4, TET1, VIPR2, KAT6B, CD22, SCN1A, PPM1K, NPTXR, ZBTB9, ABCG8, BNIP2, ITGB4, DNAH7, HYDIN, ALDH1A1, SF3B3, ADGRV1, PINX1, TTC5, YOD1, DENND1B, RNF19B, KRT73, GCC2, USP25, CACNA2D2, HKDC1, ITIH6, SACS, ZNF407, DNAH10, ALS2, PLEKHA1, CFH, CEP95, PPP4R3A, CRY1, PCNX2, ZNF808, SLC36A1, PPP2R1B, MIA, AGBL3, ABCB11, TMPRSS13, CCNE2, TBC1D4, DOCK6, KCMF1, SMARCC1, PTPRF, ELF4, EMSY, RFC1, CFAP46, MLNR, OR1A1, TRIM24, JAKMIP3, ASAH1, PCCB, IGDCC3, TRPV6, KPNA5, CLCN2, MYBPC1, RAB6C, HOXB13, C11orf16, FRMD4A, EPG5, MBTPS2, PTK2, PDZD7, TAF5L, JMJD4, ADGRG3, EYA3, HROB, CEP290, SURF4, POMT1, HSP90B1, KDM3A, SLC34A3, RPL13A, ZNF318, VEGFD, SMOC1, TTLL9, ADAP2, RNFT1, DLC1, HEXIM1, KRT28, NRIP1, PRTN3, PLEKHM3, INPP4B, DNAJB5, CYP2S1, JAM3, NKG7, TNRC18, CNTLN, SMAD4, ZMYM3, BRCA1, ZNF419, PGAM4, BAHCC1, SLC22A10, HIF1AN, KIF7, EGF, CD244, GCLC, ITIH2, TNFSF8, PEBP1, CBR3, VAMP3, USP34, PDCD6, PCDHB5, DNAH9, MMP9, ZNF254, ZBED4, NAT10, FMNL3, NPHP1, TUBA4A, CLDND1, ZNF723, LAIR2, SEPTIN8, PARG, PITPNM3, GNL3, ZMAT1, ERCC8, TUBA1A, ARL13A, RAB1A, KCNH2, SLC4A8, MCCC1, SCIMP, E2F1, SYNJ1, GALNT14, LRTM3, EVC2, ZNF292, MFSD1, ZNF507, FOCAD, DDX23, ASPM, PEX14, ACTL7A, PRRG4, RDH16, CAPN15, NRAP, FGD1, KRT78, KIR3DL1, ATXN2, GPR160, LHPP, DLGAP1, DAGLA, SNCAIP, QKI, TNFSF13, EN2, PIEZO2, AASS, APOL1, CDKN1B, OSBPL9, FNDC5, RAPSN, KCNK18, HOOK3, COPS7B, SPATA31D3, SERPINE1, DOCK9, LEPR, ABCD3, SARM1, NCF1, ADGRG4, ABCD4, STIM1, DNAH11, PLK2, SPTA1, AFF2, CCDC157, ACSM2A, SEC24C, HADHB, GNLY, MCRS1, ASZ1, EMILIN1, GATB, STK31, PTGER3, PPP1R12C, H2BC26, FSIP2, SLC17A6, ZNF34, MYL1, ACO1, CENPT, WDR6, ZNF610, QRICH1, FANCA, OSTN, SIK3, WNT16, NOL11, ZNF624, TMC1, USF3, NGDN, KATNAL2, AKAP9, PC, SLAIN1, LDLR, CATSPER1, C8orf82, FAM149A, DARS2, SRC, IFT122, POLR1A, CIB2, KAT14, FUT9, MAP3K19, KIAA0753, PCDHA12, LRRC19, KCTD9, S100A3, SACM1L, GPR148, EFHD2, HSPB7, CSNK1A1, LYST, CNR1, C1orf226, ZDHHC17, FADS1, GAPVD1, OR5M11, ATG2A, ERBB4, LETMD1, ARMC5, SNX18, GPR155, SIRT2, ZAN, KLF11, RP1, CSPG4, PCDHAC2, SLC3A1, CDC42SE2, MICAL3, ZNF322, CHST4, RYK, GEN1, HEPH, SAXO1, PPM1D, SETD2, BICRAL, EFEMP2, ZNF546, GJC2, CDH13, TMEM41B, ITSN1, EIF3D, FAM114A1, MSMB, HHEX, ANKRD30B, IMPG1, DGKB, RNPS1, UBE3B, EDC4, PAX3, ACVR1B, DUSP15, RHBDD1, RPIA, VPS18, TREML2, PRMT1, SZT2, TMEM165, SYTL4, DNAH5, NCOR2, FLG, SH3TC1, WNT9A, TMEM70, KNG1, CRYAB, SUFU, CFAP65, CNDP2, NLRC5, CLEC18B, FCAMR, CUL9, AADAC, SDHB, MYO5C, MUC17, HAO1, ATP7B, DYRK1A, GULP1, SEC61A1, SALL1, NECTIN1, H2BW2, PHF8, ARHGEF18, BZW1, GPR157, TBC1D2, NOL9, INTS13, HECW2, BMAL2, MYO1B, ZC3H3, LARP7, NOTO, CLCN6, RGSL1, NCBP2, NOX5, PAF1, TLR8, PLK3, RAB15, CSAD, COPS4, BMAL1, DENND3, NUP188, LARGE1, TFRC, EBF1, MPHOSPH8, IQGAP2, AP2M1, FBXL7, OR2B11, UBAP1, PAPSS1, ABCB8, BCAN, ADGB, HM13, DTX2, STOX2, AEN, NBEAL1, CEP76, RBM26, PKD2L1, EXOC3L2, CYP4F2, HEATR4, TEKT5, PMAIP1, PTPN13, DHX8, PTPRQ, WBP11, TSPAN5, PHOSPHO1, PHKB, YEATS2, WDR87, FBN3, FBLL1, SYNPO, OR2L8, THADA, MNX1, BSCL2, CRTAP, PIK3C3, BAIAP3, PCDHB9, ARID1A, HR, LTBR, PAXIP1, ADGRB3, TRMT1L, UTP20, MTMR8, OR1J1, IL17D, LACTB, FMNL1, SH3RF1, ATAD2B, SMPD3, STRADB, FCGBP, RPL23, UBQLNL, GPHRA, PDS5A, POLN, KRTAP6-2, MPHOSPH10, CACUL1, UFSP2, SLC1A7, FNIP2, HARS2, ECPAS, H2BC12, TWNK, FOXN3, PAOX, VCAM1, GPAT2, OTOP3, FARSB, RASA2, BCAT1, SLC15A2, NID2, LIPK, CPNE9, GFRA2, NAV3, HADH, FIBP, NEIL3, MCM2, RADX, TMEM132E, DIP2A, KIF6, GIT1, SIGLEC12, TXNRD3, ALOX12B, DRC11L, PPP2R5D, RORB, DOP1B, MINDY2, H2AC1, SLX9, LYPD5, CEP164, ABCB4, ICAM1, RGL1, ANKFY1, ARRB2, CUL3, ABCA3, RUNX3, PTPN11, TAS2R43, MOGAT2, NPC1, ARSI, SLC44A5, MYCBPAP, KAZN, BICDL2, ZNF528, LHX5, SEPTIN9, ESCO1, GBP6, TTF2, CROCC2, SPATS2, MICAL2, AP4M1, KDM4E, HTR3A, TBC1D16, COBL, BPI, LRP11, CIAPIN1, ACTN4, PLA2G6, KCNJ9, UBC, FHL5, CFTR, IQCN, SDK1, LRRC69, CFAP44, PAK3, EML3, ARFGEF1, DIS3L2, TMEM106A, SLC39A2, ABCC9, AGMO, OR2T35, ESD, SGSM1, UBQLN4, AP5M1, PITRM1, TTC6, LAG3, KLF2, PIK3C2A, MDH1, SPATA31D1, TMEM209, SIGLEC1, FNDC3A, KRTAP4-5, PDCD4, TSEN2, SLC7A3, GGA2, NAGS, LTF, ANGPTL6, HYCC1, SSH1, SI, DMRTA1, CEACAM8, GNAO1, HEATR1, AOX1, SGPP1, USP12, DDX42, ABTB2, SPARC, MROH8, GIT2, HPSE, OTOGL, CHSY1, CDH16, NPIPB12, VN1R5, PPP2CB, MRPS30, SH3RF2, SCNN1D, LYRM2, GTF2A1, TMEM225, TGM3, ZNF155, TANC1, ZNF721, CPN2, ZNF98, TTC39A, PIP, CLCA2, CLEC4M, USHBP1, BRD1, TIMP3, REV3L, UBR5, CLASP1, KLHDC8A, MTOR, PARD6B, ACTG1, SMCHD1, MPDZ, ANAPC7, DAP3, MFF, CCL15, CPSF1, SMS, USO1, SVIL, DZIP3, CASP8AP2, KDM3B, TAS1R2, MVB12B, WHRN, CX3CR1, TRPM2, SULF2, PNLDC1, NAT16, PRRC2C, IGFL1, TOP1MT, ANXA6, LOXL4, UGGT1, TBC1D23, IL1RAPL1, HPSE2, NDC1, SPAG16, SIAE, SHKBP1, CNOT1, LCA5L, ABCB9, GASK1B, DYSF, SPEF2, TRERF1, PFKFB4, KMT2B, AGO1, TAS2R8, PGM2L1, DPP10, ADNP, PBRM1, TDRD7, AP4E1, EID2B, COL5A2, KIAA1191, FBXL12, DYRK1B, ZIC1, LRTOMT, CLTA, ZNF558, SAMD9L, HHIPL2, GXYLT1, PTPRN, IVD, ANKAR, CYP7A1, CAP1, PAK6, SLC22A4, NCAPH, OR10AG1, KDELR2, S100A7, NLN, TLR7, PPL, YBEY, TCEA3, ITGA9, CREBBP, PIERCE1, OR2T4, NHS, VIPR1, TIMELESS, CBR1, PROSER2, MTTP, OR12D2, CREB3L3, PYGL, ZBTB48, EIF3L, TARS2, COL6A5, XKR3, OGA, MDH1B, ZNF160, SLC16A3, ARPC4-TTLL3, GYPA, PCDH11Y, SLC4A10, PCDHB6, OR8U1, ELMOD1, MAP3K9, WDR44, MRPS31, TAT, STX4, GCDH, SLC16A4, MSS51, MYOZ3, SFSWAP, PCF11, SPC24, IFT80, RINT1, SLIT3, OASL, ZC3H11A, MSH5, RMDN3, LPAR2, KRT33B, VSNL1, TENT2, LCT, AGA, GLRX3, ZSCAN32, C6, TRMT11, RPTOR, ASPSCR1, ELMO3, ETFRF1, PPP2R2C, TBCE, LAMA5, SOD2, TLX2, FAHD1, ARHGEF17, QTMAN, SEMA4B, AKAP5, SPECC1, PCYOX1L, TRANK1, MANBA, ADH7, MAN1A2, SRGAP1, CALML4, SPAG6, SUCLG2, DCAF17, PLCG1, PGBD2, RAB4A, MAST4, RAD51AP2, AMIGO2, YIPF1, ATP5PF, PZP, WASL, OR6C68, RARS1, DDX60L, ANK3, PPP5C, CDCP1, EPB41L2, GDA, LGR4, STAT6, S1PR4, PARP4, KHDC1, PCDH17, KIAA0408, DUOX1, NVL, TAS2R3, SON, SYNE2, DYNC1I2, ICE1, METTL17, CARMIL2, PALLD, ZFR, GZMM, POLR1B, TDP1, MB, SLC9A7, ABCF2, MAPK1, NFE2L2, ING5, CHD8, GK, CFAP298, RBM20, GSK3A, ENDOU, RSBN1L, RASGRP3, DHRSX, PRDM2, NBAS, WIZ, PABPC4L, ADAM18, AZU1, HSPB1, PTAFR, SCN9A, KRT35, OGFOD1, ZC3H7B, WNT3A, SBF2, BZW2, NME5, HNF4A, TRPM4, CNOT12, TREH, CKB, XAGE1A, CPPED1, MYO18B, SAE1, CSDE1, ARHGAP22, OR2G6, LRRC72, FSTL3, LYZL6, ALDH3A2, KCNE2, TMEM67, EPHA8, ZMYND10, LIFR, KRT74, DPPA4, TMEM130, OFD1, CENPA, EEF2, ARMH3, OR2A12, FBLN7, STAC, MTCL1, ALG12, NTN5, FCHO1, HCCS, ENTREP1, MOSPD2, DENND4A, KMT2A, MTO1, KCNF1, GPAA1, ECHDC1, ROCK1, PADI4, QSER1, GAB2, CIITA, MYOM2, ATP5MC2, TMEM214, PFN1, BPIFB3, ZC3H14, XIRP1, THOC2, SCAF11, CLCN7, CALB2, CTAGE6, RBM43, RGL4, CBFA2T3, TMEM144, HTR3D, LRRC56, PGAP4, PCDHGB1, FAM186A, TRMT9B, CATSPERD, UBA5, THTPA, RDH14, NABP2, SLC28A2, USP5, ITPR1, MDFIC, EML5, FERMT2, EMC10, PSPN, DDX60, TOPBP1, SDAD1, VPS13D, PDZD2, EFNA4, TULP2, AP2S1, JMJD1C, PDCD11, RNASE1, ACAD11, ZNF233, CT47B1, INPP4A, ADGRB1, CES1, ERMP1, UNKL, ABCD1, SHROOM2, RSPH1, PARL, C1R, GPI, LINS1, ZNF727, HCN1, AP1AR, KCNJ18, IPO5, RPGR, IFITM2, SLC51A, DERA, MTMR14, NIBAN1, NEURL1, ARRDC2, OLAH, HLA-A, MCL1, WDR17, RRAGB, NAA25, RYR1, TMC3, NLGN2, TCF25, SERPIND1, MEGF11, PARP6, ACYP2, MNMIP1, ARMC8, KYAT3, ERCC6L2, EPHA2, SYNE1, STAU1, DOCK8, IZUMO1R, ATF7IP, FBXW11, OR51A7, SULT1C3, PCMTD1, KRT86, RNF213, GAL3ST1, FATE1, NCOR1, RNASE3, GGA1, ANKRD44, GUCD1, SPTAN1, CNOT6L, CFAP97, SLC6A11, CHST1, SLC17A9, NSMCE1, ATP2B2, NEMP1, ZNF280C, BIRC6, WNK4, KCNK17, NXPH2, TRPC6, PCDHGC5, LYSMD1, ZDHHC6, SMN2, GPR63, PPP1R13B, PLEKHA4, IGLL5, LYPD1, VASN, INO80, SNED1, TCP11L2, GRIN2B, LILRB1, H3-3B, IFNGR2, SEPHS1, PCDHA3, TNPO2, CACNA1S, CD40LG, IFT88, ANK2, ADAM10, NCOA1, TDRD6, EIF4ENIF1, NUDT19, TRUB1, ANKRD28, TRIP11, KLC4, TIGD3, MCF2, SMARCAD1, ZC3HAV1, ZFYVE19, MDM2, YIPF5, PXDNL, FBLN2, DHRS11, MYBL1, CPS1, DNHD1, SLC4A3, DAG1, TGFB1, ZSWIM5, ARHGAP36, MIDEAS, FAT4, IST1, TAF1B, LRPPRC, TEX22, CCDC171, HLTF, IL2RB, FMO5, IYD, PDE8B, FPR3, CBLB, DCX, SNX9, SLC38A9, MDP1, TRIO, NAV2, BABAM1, CEP120, ZDHHC1, GAS1, FEZ2, PKNOX2, DIXDC1, ZDHHC20, TAAR9, ZGLP1, DNAAF10, E2F7, GLIS2, AFM, ACTA1, CSNK1E, IFIH1, LCE3D, SMPD4, SACK1B, PRR4, TMEM38A, PCDH19, HELZ2, NADSYN1, CRYBG3, SLC26A1, H2BC14, RERG, CYP2W1, SLC6A6, SLC37A2, AHCTF1, MREG, KIAA1217, HP1BP3, USF1, RALGAPB, AASDH, SLC47A1, TATDN1, LIMK1, SPINK5, KCNQ2, REN, PLAAT3, GOLGA6L2, PCDH8, FAM161B, CCNO, SCUBE2, RABL2A, CSMD3, LMNB2, SKOR1, TNFRSF19, LRRFIP2, ABL1, DNAH1, P3R3URF, TRIM7, STARD3, PRG2, TEX28, TKT, NARF, AFF3, MYH15, MYH7B, LRCH4, INTU, MRPL49, HEATR5B, ACTR1B, RBMX2, TRIM56, IFNA5, GBF1, MLPH, LDAH, ARAP3, GRN, KCNN3, PKD1L1, GLOD4, SNTA1, CAPN3, IFNAR1, ECEL1, DUSP11, ANKRD34A, KDM2B, ARHGEF11, ANKRD26, LAMC3, SLC39A1, DNAJA4, KIR3DL3, TACC2, MGAM, NOB1, FEV, INTS4, REPIN1, TRIM39, NT5M, HIVEP1, CYP1A1, OTOA, SERPINF1, CRB1, ST6GALNAC2, KLHDC7B, TRPT1, SLC22A12, HEPACAM2, PCSK4, FAM9B, TAPBPL, RNF214, FFAR3, DDX59, ARHGAP29, PRELID2, CEP43, KRT84, PIK3CB, CENPF, KRT77, ABO, CGB3, WNT10A, OR9K2, ACADVL, FANCM, EPB42, ACY3, ZIK1, DLGAP3, CORO1A, CHD5, SYNPO2, NRCAM, MAP1B, MYSM1, AIFM1, TMEM62, GSTM1, NOS1AP, TPO, SLC26A9, STK25, M1AP, ZHX1, USH1G, DERL3, TSFM, SUMO4, ERC2, WFIKKN1, CATSPERZ, DENND4B, IFT56, ARHGEF3, EPS8L3
Column: sj-xlsx-1-gsj-10.1177_2192568220959038.xlsx-Sheet2-Unnamed_1

Paper: PMC9109558
